Gene lists read by software from the paper's tables and supplementary files (Rummagene). Names were converted to human gene symbols, whatever the organism studied; row order is not kept.

Genes (6): EGF, CLDN16, KCNA1, CNNM2, TRPM6, FXYD2
Column: nutrients-05-03022.nxml--Gene
Caption: last decade, rare cases of hypomagnesemia have been linked to hereditary single-gene mutations [30] (**Table 1**)  Inherited disorders leading to hypomagnesemia. The function of the wild type protein is briefly describedCLDN16CLDN19TRPM6FXYD2EGFCNNM2KCNA1

Paper: PMC3775240
